Paper: PMC12829042
Gene lists read by software from the paper's tables and supplementary files (Rummagene). Names were converted to human gene symbols, whatever the organism studied; row order is not kept.

Column: 12987_2025_753_MOESM1_ESM.docx-0-Symbol
Genes (76): CLDN11, PECAM1, WWC2, CLDN17, B2M, VEGFA, CLDN7, CLDN16, JAM3, CLDN9, F11R, CLDN22, MUC20, CTNNB1, ABCG2, ABCA1, CLDN14, SLC16A2, AQP10, ABCC1, ABCC3, SLC7A1, ABCC4, VIM, AQP3, KRT19, RXRB, JAM2, MARVELD2, CLDN15, AQP11, PPIA, TFRC, CLDN20, INSR, SLC16A1, CLDN5, AQP5, MCAM, TJP1, ACTB, CLDN6, RXRA, KRT8, CLDN8, CDH5, CLDN2, SLC29A1, SLC7A5, VWF, RARA, GAPDH, ABCC2, LSR, TJP3, APOE, ABCA7, LRP8, CLDN1, ABCB1, CLDN4, SLC7A3, CLDN3, ABCC5, SLC2A1, CDH1, OCLN, AGER, CLDN23, TJP2, KRT18, CLDN19, CLDN24, LRP1, MFSD2A, FN1
